Paper: PMC9893861
Gene lists read by software from the paper's tables and supplementary files (Rummagene). Names were converted to human gene symbols, whatever the organism studied; row order is not kept.

Column: fimmu-13-1051472.nxml--Symbol
Caption: GP outlining the relevance in AD pathogenesis and/or other dermatological conditions is presented in **Table 3**  A literature analysis of proteins significantly affected by 5% grape powder supplementation in NC/NgaTndCrlj miceNBASCOL7A1TOX4PTPRN2PALM2PJVKTAOK1CYP2J5CIDEBSTARD8TRIM42ST8SIA1GDF2KIFC2MOCS3PCDH15LRG1FGAFGBFGGHPHPX
Genes (20): CIDEB, COL7A1, FGB, FGG, GDF2, HP, HPX, KIFC2, LRG1, MOCS3, NBAS, PALM2AKAP2, PCDH15, PJVK, PTPRN2, ST8SIA1, STARD8, TAOK1, TOX4, TRIM42

Column: fimmu-13-1051472.nxml--Protein
Genes (21): CIDEB, COL7A1, FGA, FGB, FGG, GDF2, HP, HPX, KIFC2, LRG1, MOCS3, NBAS, PALM2AKAP2, PCDH15, PJVK, PTPRN2, ST8SIA1, STARD8, TAOK1, TOX4, TRIM42
